Source: Rummagene, which extracts columns of genes from supplementary tables. Genes are given as human symbols even where the study used another organism, and not in the table's order.

Genes (45): ABCB1, ABL1, ACVR1, ADA, ADAMTS2, ADORA2A, ADORA3, AICDA, AIRE, AKT1, AKT3, ALCAM, AMBP, ANKRD22, ANXA1, APC, APOE, APP, AR, ARG1, ARG2, ATF1, ATF2, ATG10, ATG12, ATG16L1, ATG5, ATG7, ATM, ATRX, AXL, B2M, BATF, BAX, BCL10, BCL2, BCL2L1, BCL6, BCR, BHLHE40, BID, BIRC5, BLK, BLNK, JAML
Column: 44356_2025_20_MOESM1_ESM.pdf-0-Unnamed_0

Genes (49): BRAF, BRCA1, BRCA2, BST1, BST2, BTK, BTLA, C1QA, C1QB, C1QBP, C1R, C1S, C2, C3, C3AR1, C4BPA, C5, C6, C7, C8A, C8B, C8G, C9, CAMP, CARD11, CARD9, CASP10, CASP3, CASP8, CCL1, CCL13, CCL14, CCL16, CCL17, CCL19, CCL2, CCL20, CCL21, CCL22, CCL23, CCL24, CCL25, CCL26, CCL27, CCL28, CCL3, CCL4, CCL5, CCL7
Column: 44356_2025_20_MOESM1_ESM.pdf-1-BMI1

Genes (48): CCND1, CCND2, CCND3, CCR1, CCR10, CCR2, CCR3, CCR4, CCR5, CCR6, CCR7, CCR9, CD14, CD160, CD163, CD164, CD180, CD19, CD1B, CD1C, CD1D, CD1E, CD2, CD200, CD207, CD209, CD22, CD244, CD247, CD27, CD274, CD276, CD28, CD34, CD36, CD37, CD38, CD3D, CD3E, CD3G, CD4, CD40, CD40LG, CD44, CD47, CD48, CD5, POLR1G
Column: 44356_2025_20_MOESM1_ESM.pdf-2-CCL8

Genes (48): CD55, CD58, CD59, CD6, CD63, CD68, CD7, CD70, CD74, CD79A, CD79B, CD80, CD83, CD84, CD86, CD8A, CD8B, CD9, CD96, CD99, CDH1, CDH5, CDK1, CDK4, CDKN1A, CDKN2A, CDKN2B, CDKN2C, CEACAM1, CEBPA, CEBPB, CFB, CFD, CFI, CFP, CH25H, CHEK2, CHUK, CIITA, CISH, CKLF, CLDN1, CLEC4A, CLEC5A, CLEC7A, CLU, CMA1, CMKLR1
Column: 44356_2025_20_MOESM1_ESM.pdf-3-CD53

Genes (43): COL1A1, COL3A1, COLEC12, CPA3, CR1L, CR2, CREB1, CREB5, CREBBP, CRP, CSF1, CSF1R, CSF2, CSF2RB, CSF3, CSF3R, CTLA4, CTSG, CTSH, CTSS, CTSW, CX3CL1, CX3CR1, CXCL10, CXCL11, CXCL12, CXCL13, CXCL14, CXCL16, CXCL8, CXCR1, CXCR2, CXCR3, CXCR4, CXCR5, CXCR6, CYBB, CYFIP2, CYLD, DDR1, DDX5, DEFB1, RIGI
Column: 44356_2025_20_MOESM1_ESM.pdf-4-CNP

Genes (46): CALHM6, DMBT1, DNMT3A, DOCK2, DOK1, DOK2, DUSP1, DUSP6, EBI3, EGFR, EGR1, ELANE, ENTPD1, EOMES, EP300, EPCAM, EPHA5, EPSTI1, ERBB2, ERBB3, ERBB4, ESR1, ESR2, ETS1, F13A1, FABP7, FADD, FAS, FASLG, FAT1, FBXW11, FCAR, FCER1A, FCER1G, FCER2, FCGR1A, FCRL2, FGFR1, FGFR3, FLT3, FLT3LG, FN1, FOS, FOXA1, FOXP3, FPR2
Column: 44356_2025_20_MOESM1_ESM.pdf-5-DLA-DQA1

Genes (46): GATA3, GBP5, GFAP, GH1, GPI, GSK3A, GSK3B, GZMA, GZMB, GZMK, HAMP, HAVCR2, HBEGF, HCK, HCST, HDC, HIF1A, HLA-DRB1, HMGB1, HMGCR, HNF1A, HRAS, HSD11B1, ICAM1, ICAM2, ICAM3, ICAM4, ICOS, ICOSLG, IDH1, IDH2, IDO1, IDO2, IFI35, IFIH1, IFIT2, IFNA7, IFNAR2, IFNB1, IFNG, IFNGR1, IGF1R, IGF2R, IKBKB, IKBKE, PTGDR2
Column: 44356_2025_20_MOESM1_ESM.pdf-6-FYN

Genes (48): IL10, IL10RA, IL11, IL11RA, IL12A, IL12B, IL12RB1, IL12RB2, IL13, IL13RA1, IL13RA2, IL15, IL15RA, IL16, IL17A, IL17B, IL17F, IL17RA, IL17RB, IL18, IL18R1, IL18RAP, IL19, IL1A, IL1B, IL1R1, IL1R2, IL1RAP, IL1RN, IL2, IL21, IL21R, IL22, IL22RA1, IL22RA2, IL23A, IL23R, IL24, IL25, IL26, IL27, IL2RA, IL2RB, IL2RG, IL3, IL31RA, IL33R, IL36R
Column: 44356_2025_20_MOESM1_ESM.pdf-7-IKBKG

Genes (49): ACOD1, IL34, IL3RA, IL4, IL4R, IL5, IL5RA, IL6, IL6R, IL6ST, IL7, IL7R, IL9, ILF3, INPPL1, IRAK1, IRAK2, IRAK4, IRF1, IRF2, IRF3, IRF4, IRF5, IRF8, ISG15, ISG20, ITGA1, ITGA2, ITGA2B, ITGA4, ITGA5, ITGA6, ITGAE, ITGAL, ITGAM, ITGAV, ITGAX, ITGB1, ITGB2, ITGB3, ITGB4, ITK, JAK1, JAK2, JAK3, JAM3, KDM5C, KDR, KIT
Column: 44356_2025_20_MOESM1_ESM.pdf-8-IL32

Genes (40): LRP1, LTA, LTB, LTBR, LTF, LTK, LY86, LY9, LY96, LYN, MAF, MAP2, MAP2K1, MAP2K2, MAP2K4, MAP3K1, MAP3K5, MAP3K7, MAP4K2, MAPK1, MAPK11, MAPK14, MAPK3, MAPK8, MAPKAPK2, MARCO, MASP1, MASP2, MAVS, MBL2, MCAM, MDM4, MEF2C, MEFV, MERTK, MET, MGMT, MIF, MKI67, MME
Column: 44356_2025_20_MOESM1_ESM.pdf-10-LOC487977

Genes (49): MMP9, MR1, MRC1, MS4A1, MS4A2, MSR1, MST1R, MTOR, MUC1, MX1, MYC, MYD88, NCAM1, NCF4, NCR1, NCR3, NDRG1, NF1, NFATC1, NFATC2, NFATC3, NFATC4, NFKB1, NFKB2, NFKBIA, NINJ2, NKG7, NLRC5, NLRP3, NOD1, NOD2, NOS2, NOTCH1, NPNT, NR1H3, NRAS, NRP1, NT5E, NTRK1, NUP62, OAS2, OAS3, OLIG2, OSM, PALB2, PARP1, PAX5, PCNA, PDCD1
Column: 44356_2025_20_MOESM1_ESM.pdf-11-MMP1

Genes (49): PDGFC, PDGFRA, PDGFRB, PDPN, PECAM1, PGR, PIK3C2B, PIK3C2G, PIK3CA, PIK3CD, PIK3CG, PIK3R1, PIN1, PIP, PLA2G1B, PLAU, PLAUR, PLCG1, PNMA1, PNOC, POU2AF1, POU2F2, PPARG, PPARGC1A, PPBP, PRDM1, PRF1, PRKCD, PRKCE, PSMB10, PSMB8, PSMB9, PTEN, PTGER2, PTGER4, PTGS2, PTHLH, PTK2, PTPRC, PVR, PYCARD, RAD51, RAF1, RAG2, RB1, REL, RELA, RELB, RET
Column: 44356_2025_20_MOESM1_ESM.pdf-12-PDCD1LG2

Genes (49): RORA, RORC, RPS6, RUNX1, S100A10, S100A12, S100A4, S100A8, S100A9, S100B, SAA1, SDC4, SELE, SELL, SELPLG, SERPINB2, SERPING1, SETD2, SH2D1A, SHMT2, SIGIRR, SIGLEC1, SLAMF1, SLAMF6, SLAMF7, SLC11A1, SLC16A1, SLC16A3, SMAD2, SMAD3, SMARCA4, SOCS1, SOX10, SPIB, SPP1, SPRY2, SRC, ST6GAL1, STAT2, STAT3, STAT4, STAT5A, STAT5B, STAT6, STK11, SYK, TAL1, TANK, TAP1
Column: 44356_2025_20_MOESM1_ESM.pdf-13-RIPK2

Genes (49): TBK1, TBX21, TCF7, TERT, TFE3, TFEB, TGFB1, TGFB2, THBD, THBS1, THY1, TICAM1, TICAM2, TIGIT, TIRAP, TLR1, TLR10, TLR2, TLR3, TLR4, TLR5, TLR6, TLR7, TLR8, TLR9, TNF, TNFAIP3, TNFRSF11A, TNFRSF11B, TNFRSF12A, TNFRSF13B, TNFRSF13C, TNFRSF14, TNFRSF17, TNFRSF18, TNFRSF1A, TNFRSF1B, TNFRSF4, TNFRSF8, TNFRSF9, TNFSF10, TNFSF11, TNFSF12, TNFSF13, TNFSF13B, TNFSF14, TNFSF15, TNFSF18, TNFSF4
Column: 44356_2025_20_MOESM1_ESM.pdf-14-TAPBP

Genes (30): NCOR2, TNKS, TNKS2, TOLLIP, TOX, TP53, TP63, TRAF1, TRAF2, TRAF3, TRAF6, TRAT1, TREM1, TREM2, TRIB1, TSC2, TUBB3, TXK, TXNIP, TYK2, TYMS, TYROBP, VCAM1, VEGFA, VEGFC, VIM, VSIR, XCR1, ZAP70, ZEB1
Column: 44356_2025_20_MOESM1_ESM.pdf-15-TNFSF8

Paper: PMC11906493
